Source: Rummagene, which extracts columns of genes from supplementary tables. Genes are given as human symbols even where the study used another organism, and not in the table's order.

Genes (5): HMGCS1 LDLR NPC1 SREBF1 SREBF2
Column: mmc5.xlsx-A_siRNA_sequences-Gene
Caption: see **Table S4**  Table S4. Sequence of siRNAs, Related to the STAR MethodsSequence for Silencer Select siRNAs from Life Technologies used in this project

Paper: PMC5747350
